Source: Rummagene, which extracts columns of genes from supplementary tables. Genes are given as human symbols even where the study used another organism, and not in the table's order.

Genes (5): INPP5B PM20D1 PTS SEC14L2 SLC6A11
Column: 41467_2025_59183_MOESM5_ESM.xlsx-KO_Up_Reactome_2022-Unnamed_10

Genes (559): ALX3 ARGFX ARNT2 ASCL1 ATF2 ATF3 ATF4 ATF6 ATF7 ATOH7 BACH1 BACH2 BARHL1 BARHL2 BARX1 BARX2 BATF BATF3 BCL6 BCL6B BHLHE22 BHLHE23 BHLHE40 BHLHE41 BSX CDX1 CDX2 CDX4 CEBPA CEBPB CEBPD CEBPE CEBPG CENPB CLOCK CREB1 CREB3 CREB3L1 CREB3L4 CREM CTCF CTCFL CUX1 CUX2 DBP DLX5 DLX6 DMRT3 DMRTA2 DMRTC2 DPRX DRGX DUX4 DUXA E2F1 E2F2 E2F3 E2F4 E2F6 E2F7 E2F8 EBF1 EBF3 EGR1 EGR2 EGR3 EGR4 EHF ELF1 ELF2 ELF3 ELF4 ELF5 ELK1 ELK3 ELK4 EMX1 EMX2 EN1 EN2 EOMES ERF ERG ESR1 ESR2 ESRRA ESRRB ESX1 ETS1 ETS2 ETV1 ETV2 ETV3 ETV4 ETV5 ETV6 EVX1 EVX2 FERD3L FEV FIGLA FLI1 FOS FOSL1 FOSL2 FOXA1 FOXA2 FOXA3 FOXB1 FOXC1 FOXC2 FOXD1 FOXD2 FOXE1 FOXF2 FOXG1 FOXH1 FOXI1 FOXK1 FOXK2 FOXL1 FOXN3 FOXO3 FOXO4 FOXO6 FOXP1 FOXP2 FOXP3 GABPA GATA1 GATA2 GATA3 GATA4 GATA5 GATA6 GBX1 GBX2 GCM1 GCM2 GFI1 GLI2 GLI3 GLIS1 GLIS2 GLIS3 GMEB2 GRHL1 GRHL2 GSC GSC2 GSX1 GSX2 HAND2 HES1 HES2 HES5 HES6 HES7 HESX1 HEY1 HEY2 HIC2 HIF1A HINFP HLF HLTF HMBOX1 HNF1A HNF1B HNF4A HNF4G HOXA1 HOXA10 HOXA13 HOXA2 HOXA4 HOXA5 HOXA6 HOXA7 HOXA9 HOXB13 HOXB2 HOXB3 HOXB4 HOXB5 HOXB6 HOXB7 HOXB8 HOXB9 HOXC10 HOXC11 HOXC12 HOXC13 HOXC4 HOXC8 HOXC9 HOXD10 HOXD11 HOXD12 HOXD13 HOXD3 HOXD4 HOXD8 HOXD9 HSF1 HSF2 HSF4 IKZF1 INSM1 IRF1 IRF2 IRF3 IRF4 IRF5 IRF6 IRF7 IRF8 IRF9 ISL2 ISX JDP2 JUN JUNB JUND KLF10 KLF11 KLF13 KLF14 KLF15 KLF16 KLF17 KLF2 KLF3 KLF4 KLF5 KLF6 KLF9 LBX1 LBX2 LEF1 LHX1 LHX2 LHX5 LHX6 LHX9 LIN54 LMX1A LMX1B MAF MAFA MAFF MAFG MAFK MAX MAZ MEF2A MEF2B MEF2C MEF2D MEIS1 MEIS2 MEIS3 MEOX1 MEOX2 MGA MITF MIXL1 MLX MLXIPL MNT MNX1 MSANTD3 MSC MSGN1 MSX1 MSX2 MTF1 MXI1 MYB MYBL1 MYBL2 MYC MYCN MYF5 MYF6 MYOD1 MYOG MZF1 NEUROD1 NEUROD2 NEUROG1 NEUROG2 NFAT5 NFATC1 NFATC2 NFATC3 NFATC4 NFE2 NFE2L1 NFIA NFIB NFIC NFIL3 NFIX NFKB1 NFKB2 NFYA NFYB NFYC NHLH1 NHLH2 NKX2-2 NKX2-3 NKX2-5 NKX2-8 NKX6-1 NKX6-2 NKX6-3 NOTO NR1D1 NR1D2 NR1H4 NR1I2 NR1I3 NR2C1 NR2C2 NR2F1 NR2F2 NR3C1 NR3C2 NR4A1 NR4A2 NR5A1 NR6A1 NRF1 NRL OLIG1 OLIG2 OLIG3 ONECUT1 ONECUT2 ONECUT3 OSR1 OSR2 OTX1 OTX2 OVOL1 OVOL2 PAX1 PAX3 PAX4 PAX5 PAX6 PAX7 PAX9 PBX1 PBX2 PBX3 PDX1 PHOX2A PHOX2B PITX1 PITX2 PITX3 PKNOX1 PKNOX2 PLAG1 PLAGL2 POU1F1 POU2F1 POU2F2 POU2F3 POU3F1 POU3F2 POU3F3 POU3F4 POU4F1 POU4F2 POU4F3 POU5F1 POU5F1B POU6F1 POU6F2 PPARD PPARG PRDM1 PRDM4 PROP1 PROX1 PRRX1 PRRX2 RARA RAX RAX2 RBPJ REL RELA RELB REST RFX1 RFX2 RFX3 RFX4 RFX5 RFX7 RHOXF1 RORA RORB RORC RREB1 RUNX1 RUNX2 RUNX3 RXRB RXRG SCRT1 SCRT2 SHOX SIX1 SIX2 SMAD3 SMAD5 SNAI1 SNAI2 SNAI3 SOHLH2 SOX10 SOX12 SOX13 SOX14 SOX15 SOX18 SOX2 SOX21 SOX4 SOX8 SOX9 SP1 SP2 SP3 SP4 SP8 SP9 SPDEF SPI1 SPIB SPIC SREBF1 SREBF2 SRF SRY STAT1 STAT3 TBP TBR1 TBX1 TBX15 TBX18 TBX19 TBX2 TBX20 TBX21 TBX3 TBX4 TBX5 TBX6 TBXT TCF3 TCF4 TCF7 TCF7L1 TCF7L2 TCFL5 TEAD1 TEAD2 TEAD3 TEAD4 TEF TFAP2A TFAP2B TFAP2C TFAP2E TFAP4 TFCP2 TFDP1 TFE3 TFEB TFEC TGIF1 TGIF2 TGIF2LX TGIF2LY THAP1 THAP11 THRB TLX2 TP53 TP63 TP73 TWIST1 UNCX USF1 USF2 VAX1 VAX2 VDR VENTX VEZF1 VSX1 VSX2 XBP1 YY1 YY2 ZBED1 ZBTB12 ZBTB14 ZBTB18 ZBTB26 ZBTB32 ZBTB33 ZBTB6 ZBTB7A ZBTB7B ZBTB7C ZEB1 ZFP42 ZFP57 ZIC1 ZIC3 ZIC4 ZIC5 ZKSCAN1 ZKSCAN5 ZNF135 ZNF136 ZNF140 ZNF143 ZNF148 ZNF16 ZNF24 ZNF263 ZNF274 ZNF282 ZNF317 ZNF341 ZNF354C ZNF382 ZNF384 ZNF410 ZNF449 ZNF460 ZNF528 ZNF652 ZNF682 ZNF684 ZNF740 ZNF75D ZSCAN29 ZSCAN4
Column: 41467_2025_59183_MOESM9_ESM.xlsx-c0_c3_ATAC_peaks-motif_name; 41467_2025_59183_MOESM9_ESM.xlsx-c3_c0_ATAC_peaks-motif_name; 41467_2025_59183_MOESM9_ESM.xlsx-c0_c3_with_ChIP_peak_n_169-motif_name

Genes (13): ALDH1A2 AMH ARX CYP17A1 HSD3B1 ITGA8 LGI1 MAFB NR2F2 NR5A1 PDGFRA PECAM1 SMN1
Column: 41467_2025_59183_MOESM10_ESM.xlsx-Sheet1-Target

Paper: PMC12038043
